Paper: PMC12514186
Gene lists read by software from the paper's tables and supplementary files (Rummagene). Names were converted to human gene symbols, whatever the organism studied; row order is not kept.

Column: 41467_2025_63606_MOESM4_ESM.xlsx-Supplementary_Data_6-SNPs_associated_with_variance_in_the_proportion_of_leg_length_with_respect_to_total_body_length_Chan_et_al_2015
Genes (99): ACAN, ACOT11, ADAMTS2, ADAMTSL3, ANAPC10, ANAPC13, ANKFN1, ANP32E, AP3B1, ASTN2, B3GNT7, BCKDHB, BMP2, CABLES1, CAPZA1, CCDC3, CCDC57, CCDC91, CCNF, CDC42EP3, CDK6, CFDP1, CHCHD7, COL11A1, COL15A1, CRISPLD1, CTDSP2, DCBLD2, DIS3L2, DLEU7, DMP1, DNMT3A, ECE1, EFEMP1, FBN1, FBXW11, FGFR4, FILIP1, FKBP5, FLNB, GDF5, GFPT2, GMDS, GNA12, GRB2, GRK5, HHIP, HMGN2, HOXB3, IGF2BP2, IGFBP3, INSR, ITGB8, KCNE2, KLF12, LCORL, LIN28B, LRRC36, LTBP2, MC3R, MEF2C, MIB1, NFE2L3, NIPBL, NPR3, NSD1, PDLIM4, PDS5B, PTCH1, PTPN14, RGMA, RORA, RREB1, SCAPER, SERPINE2, SERPINH1, SIPA1L3, SLC25A21, SMAD7, SOCS2, SOX5, SPAG17, TARS1, TBX15, TEAD1, THSD4, TLE3, TMC3, TMEM38B, TNFSF12, TNS1, WNT4, WNT5A, WWP2, XPA, ZBTB20, ZDHHC7, ZMIZ1, ZRANB3

Column: 41467_2025_63606_MOESM4_ESM.xlsx-Supplementary_Data_6-Genes_associated_with_growth_rate_differences_between_proximal_tibia_vs_distal_phalanx_Lui_et_al_2018
Genes (486): AASDHPPT, ABCA1, ABCC9, ABTB1, ACAN, ACKR3, ACOX2, ADAMTS4, ADAMTS5, ADAMTS9, ADGRE5, ADGRF5, ADK, ADM, AFAP1L2, AGPAT3, AIF1L, AK4, AKAP6, AKNAD1, ALDH1A3, ALDOC, ALOX12, ALPL, ANGPT1, ANGPTL4, ANKRD34A, ANKRD37, ANO6, ANTXR1, APOBEC1, APOBR, ARHGAP18, ARHGAP27, ARHGEF2, ARHGEF37, ARRB1, ARSB, ATF3, ATG4C, ATP1B1, AVIL, B2M, BAIAP2L2, BDH2, BMP3, BMP6, BMPER, BNIP3, C2, CAPN5, CASP4, CAV2, CCDC80, CCNL2, CCNT2, CCSER1, CD180, CD276, CD34, CD38, CD44, CD55, CD68, CD74, CD83, CDH11, CDH19, CDH2, CDH5, CDKL2, CEP85L, CEP95, CFH, CHAD, CHD2, CHDH, CHN2, CHST10, CISH, CKB, CLEC3A, CLIC3, CLYBL, CNKSR1, CNNM4, CNPPD1, COL14A1, COL1A1, COL2A1, COL9A1, COLEC12, COMP, COQ10B, COXFA4L2, CP, CPNE2, CPZ, CREB3L1, CREB5, CRIM1, CRISPLD1, CSAD, CSF1, CSF1R, CSF2RB, CSPG4, CTSC, CTSK, CX3CR1, CXXC4, CYP2R1, CYP51A1, CYTH4, CYYR1, DCLRE1B, DCN, DIO2, DKK3, DLX5, DMC1, DMRTA1, DMTN, DNAJB2, DPP7, DPYSL5, DUSP1, DUSP5, DUSP8, EFEMP2, EGR1, EHBP1L1, EMB, EMP2, ENC1, ENPP2, ENTPD3, EPHA3, EPS8L2, ERAP1, ERMP1, ETNK2, EVA1A, EXTL2, F13A1, FABP7, FAM107B, FAM162A, FBXO24, FCER1G, FDPS, FGFR3, FHIP2B, FOXA3, FOXC2, FRY, FRZB, FXYD3, FZD5, GAB2, GADD45B, GAL, GALM, GBP5, GCA, GEN1, GJA1, GLI1, GLI2, GM2A, GMEB2, GMPR, GPR17, GPSM2, GPX3, GRIN3B, GRM4, GSAP, GUSB, HAPLN1, HAS2, HAUS8, HHIP, HIBADH, HID1, HIGD1A, HK2, HMCN1, HMGCR, HMGCS1, HOXC4, HOXC5, HOXC8, HOXC9, HOXD10, HOXD13, HOXD9, HPS3, HR, HS6ST1, HSD17B7, HSPB1, HTRA1, HYAL1, HYAL2, IBSP, ID2, IGFBP4, IGFBP5, IHH, IL10RB, IL17B, IL18, INPP4B, INSC, INSIG1, IRS2, IRX1, IRX2, IRX5, ITGA1, ITGA11, ITGB2, ITGB3, ITM2C, KAZALD1, KBTBD11, KCNK5, KDR, KIF12, KIF13B, KLF9, KLHDC3, KLHDC8A, KLHL31, L3HYPDH, LAMC3, LAPTM5, LCP2, LDLR, LEO1, LGALS3, LGALS3BP, LHX2, LIMK2, LIMS2, LIPC, LMCD1, LRP4, LRRC15, LRRC17, LTBP4, LUM, LY86, MAB21L2, MAFB, MAP3K4, MAP3K5, MAPK4, MARCKS, MCOLN3, MDFIC, MEAF6, MECOM, MED21, MEF2D, MEIS1, MN1, MPEG1, MR1, MRC2, MTMR7, MUSTN1, MXRA8, MYH10, MYH14, MYL3, MYLK3, MYOZ2, NACAD, NAV2, NCAM1, NCF4, NCKAP1L, NDUFS7, NEU3, NFASC, NFATC2, NFKB2, NGEF, NIBAN2, NKAP, NLGN3, NPR3, NR1D1, NR4A1, NRBP2, NT5DC2, NTNG1, NUDT18, NXT1, NYAP1, NYX, OAF, OLFML2B, OLFML3, ORAI2, OSMR, P3H2, P4HA2, PAM, PANK1, PANX2, PANX3, PARD6B, PCDH17, PCDH18, PCOLCE, PDGFRA, PDGFRB, PDK2, PDK4, PECAM1, PEG3, PGK1, PHLPP2, PIK3CD, PIK3R1, PIM1, PITX1, PJA1, PLA2G5, PLA2G7, PLEKHH2, PLK2, PLN, PMP22, PNPLA3, PON2, PORCN, PPARGC1B, PPFIBP1, PPM1L, PPME1, PPP1R1B, PRDM1, PRKCD, PRKG1, PRPS2, PTCH1, PTGFR, PTGS2, PTH1R, PTP4A1, PTPN21, PTPRJ, PXYLP1, PYGL, QPRT, RAB38, RAB3IP, RARG, RASGRP1, RBM25, RDH10, REP15, RGS7BP, RHOJ, RIPK2, RND1, RNF39, ROBO2, RWDD2A, S100A6, SCARA3, SCIN, SCN1A, SCUBE1, SEMA6D, SEMA7A, SERINC5, SERPINE1, SERPINF1, SETMAR, SFMBT2, SHOX2, SIAH2, SIDT2, SIGLEC1, SIX2, SLC12A5, SLC13A4, SLC13A5, SLC16A2, SLC16A3, SLC1A4, SLC23A3, SLC25A23, SLC27A1, SLC29A1, SLC2A1, SLC35D1, SLC36A2, SLC37A1, SLC38A2, SLC38A3, SLC39A8, SLC4A3, SLC5A3, SLC66A3, SLC6A1, SLC7A8, SLC9A9, SLIT3, SMIM22, SMOC1, SMOC2, SMPDL3A, SNED1, SNRNP48, SOCS5, SOSTDC1, SPON1, SPON2, SPP1, SPRY4, SRD5A1, SRPX2, SSPN, ST18, ST8SIA6, STARD4, STC2, STEAP4, STK38L, STK39, STRBP, SUV39H1, SVIL, SYNPO2, SYTL1, TAF9B, TAGLN2, TBX18, TBX5, TCIRG1, TGFA, TGFBR2, THBS1, THRB, TIMP2, TLE4, TLK2, TLR3, TMBIM1, TMEM106C, TMEM163, TMEM177, TMIE, TMSB4X, TNC, TPCN2, TRPM3, TSPAN13, TSPAN5, TSPAN6, TST, TTLL9, TUBB2A, TYROBP, UPK1B, URM1, USP53, UTRN, VASN, VAV3, VLDLR, WIF1, WNK4, WNT4, WNT5B, WSB1, WSCD2, XPR1, ZCCHC24, ZFAND2A

Column: 41467_2025_63606_MOESM4_ESM.xlsx-Supplementary_Data_6-Genes_associated_with_the_slowing_of_tibia_growth_rate_as_the_growth_plate_matures_Lui_et_al_2018
Genes (280): ACP5, ADAM15, ADAMTS19, ADAMTS3, ADAMTS5, ADGRB1, ADGRF5, ADM, AGBL5, AIF1L, AKNAD1, ALDH1A3, ALOX12, ALPL, ANKRD33B, ANKRD34A, APOBEC1, APOBR, ARHGAP18, ARHGAP25, ARHGAP27, ARHGAP30, ARHGDIB, ARHGEF37, ARRDC3, ATG2A, ATP1B4, ATP2A3, B2M, BACH2, BAIAP2L2, BANK1, BLNK, BMP7, BMP8A, BSN, C3, CACNA1A, CAPN12, CASQ1, CBFA2T3, CBLN2, CCDC80, CCND2, CD180, CD19, CD302, CD37, CD38, CD52, CD72, CD74, CD79B, CD84, CEP112, CEP131, CGREF1, CHAD, CHRDL1, CIMAP1C, CLMN, CNKSR1, COL6A2, COQ10A, CORO1A, CPXM1, CRISPLD1, CRYAB, CST3, CTTNBP2, CXCL14, CYB561A3, CYFIP2, CYTH4, DACT3, DDIT3, DEAF1, DLK1, DNM1, DOK3, DPP4, DPP7, DUSP9, DYNC2I1, EBF3, ENPP2, EPAS1, EPHA4, EPHA7, ETS1, F13A1, FAM184B, FAM43A, FANCD2, FBXL14, FCMR, FCRLA, FOXA2, FOXP4, FRY, FZD4, GABRE, GBP5, GDA, GPC3, GPR156, GPX3, GRAMD1B, GRIP1, GRN, GTF2IRD1, HAS2, HAUS8, HDAC5, HID1, HMGA2, HS3ST3A1, HS3ST3B1, IBSP, ICAM1, IFI27, IFIH1, IGFBP7, IKZF1, IKZF3, IMP3, INPP5D, INSC, ITGB2, KCNA2, KCNQ5, KLF9, KLHDC8A, L1CAM, LAPTM5, LEF1, LIMCH1, LMCD1, LRRC17, LZTS2, MAP1LC3A, MAP3K4, MAP4K1, MATN1, MCOLN3, MDFI, MED12, MEF2D, MMP8, MOV10, MPEG1, MRC1, MS4A1, MSI1, MUC1, MYH10, MYH8, MYO1G, MYO9B, NCF1, NCF4, NCKAP1L, NCKAP5L, NEIL1, NFATC2, NIBAN2, NIBAN3, NLGN2, NLGN3, NPDC1, NPR2, NPR3, NR1D1, NREP, NRXN1, PAK1, PARD6B, PARVG, PCBP3, PCDH18, PCDHGA2, PDE11A, PDGFRL, PECAM1, PER1, PHEX, PHLDB1, PHYH, PIEZO1, PIM1, PLA2G5, PLAG1, PLBD1, PLCB2, PLD4, PMP22, POLE, POU2AF1, POU2F2, POU6F1, PPP1R9A, PREB, PRKCB, PRKCD, PRR5L, PTCH2, PTGIS, PTH1R, PTP4A1, PTPRO, RAB38, RANBP17, RARRES1, RASGRP2, RASSF8, RBM25, RNASEK, RNF125, RWDD2A, SCRG1, SCUBE3, SEC11C, SELL, SEMA4G, SERINC5, SERPINE1, SETMAR, SH2B2, SLA, SLAMF6, SLC13A5, SLC1A1, SLC39A8, SLC4A3, SLC6A12, SLC7A7, SLC9A5, SLITRK5, SNED1, SNRNP48, SOCS2, SORBS2, SP100, SPARC, SPIB, ST6GAL1, STARD13, STC1, STC2, STEAP4, STK38L, STRA6, SYK, SYNE3, SYT7, SYT8, TACC2, TBC1D22B, TBX18, TIE1, TIMP3, TLR7, TMEM243, TMIE, TNFRSF11B, TRPM5, TSC22D3, TSPAN13, TTLL3, TTLL9, TYROBP, UNC93B1, VAV1, VAV3, WNK2, WNT4, WNT5A, XRCC1, ZFAND2A, ZFP57

Column: 41467_2025_63606_MOESM4_ESM.xlsx-Supplementary_Data_6-Candidate_genes_driving_Jerboa_Hindlimb_elongation_Saxena_et_al_2022
Genes (1668): A2M, ABCA6, ABCA7, ABCB8, ABCC4, ABCC9, ABHD15, ABHD4, ABHD8, ABI3BP, ABITRAM, ABRA, ABRAXAS1, ABTB2, ACO1, ACP6, ACTA1, ACTC1, ACTG2, ACTN1, ADAM23, ADAMDEC1, ADAMTS1, ADAMTS12, ADAMTS4, ADAMTS6, ADAMTSL1, ADAMTSL2, ADD2, ADGRA1, ADGRB1, ADGRD1, ADGRG3, ADGRG4, ADGRL3, ADH5, ADPGK, ADRA1A, ADRA2A, AFAP1L1, AGFG1, AGMO, AGO2, AGPAT3, AHNAK, AHSG, AJAP1, AK1, AKAP11, AKR1D1, AKT1, AKT2, ALDH3A1, ALDH4A1, ALKAL2, ALPK1, ALPL, ALX1, ALX4, AMBRA1, AMIGO1, AMOTL1, ANGPTL2, ANGPTL7, ANK1, ANK2, ANKRD24, ANKRD39, ANKRD61, ANKS1B, ANLN, ANO4, ANXA2, ANXA8, AP1AR, AP2B1, AP3M2, APLNR, APOD, APOO, AQP1, AQP4, AR, ARAP2, ARFGEF1, ARHGAP19, ARHGAP26, ARHGAP32, ARHGAP35, ARHGAP42, ARHGAP8, ARHGEF2, ARHGEF28, ARHGEF33, ARHGEF39, ARHGEF9, ARID5A, ARL5B, ARL6IP1, ARL6IP4, ARMC2, ARNT2, ARPC4, ASH1L, ASPHD1, ASPHD2, ASPM, ASPRV1, ASXL1, ATF2, ATF6, ATF6B, ATG14, ATG2B, ATG4C, ATP10D, ATP1B1, ATP2A1, ATP2B3, ATP2B4, ATP6V0A1, ATP6V0D1, ATP6V1A, ATP8A2, ATPAF2, AURKB, AUTS2, AVPI1, AVPR1B, B2M, B3GALNT2, B3GALT1, B3GALT2, B3GALT5, B4GALNT3, B4GALT1, B4GAT1, BAALC, BACH2, BAHCC1, BAIAP2, BAIAP2L2, BARX1, BASP1, BAZ1A, BBIP1, BBOX1, BCAS3, BCL11B, BCL2L2, BCL3, BDP1, BEND4, BEND6, BEST1, BFSP2, BHMT, BICDL1, BIRC6, BLOC1S6, BMP3, BMPR1B, BRCA1, BRCA2, BRD8, BRINP1, BRIP1, BRSK1, BSPRY, BTBD8, BUB1, C1QL2, C2CD3, C4B, C6, CAB39L, CACNA1G, CACNA1H, CACNA2D3, CACNB3, CACUL1, CADPS, CALN1, CAMK1G, CAMK2G, CAMSAP3, CAPN12, CAPN3, CAPN7, CARD14, CARHSP1, CASP1, CASP12, CAST, CASTOR1, CASZ1, CAT, CATIP, CBFB, CBLB, CC2D2A, CCDC148, CCDC152, CCDC186, CCDC191, CCDC24, CCDC28A, CCDC3, CCDC33, CCDC57, CCDC6, CCDC92, CCKBR, CCL17, CCN1, CCND2, CCNF, CCNL1, CCSER1, CD109, CD177, CD248, CD300LF, CD34, CD52, CDC20B, CDC42SE2, CDCP1, CDH13, CDH17, CDH22, CDH5, CDH8, CDK2AP2, CDKL5, CDKN1C, CDKN2A, CENPL, CENPW, CEP104, CEP112, CEP128, CEP135, CEP170, CEP68, CEP97, CERK, CERS4, CFAP100, CFAP126, CFAP36, CFAP58, CFAP65, CFH, CFHR2, CFP, CHD7, CHMP4C, CHN2, CHRNA1, CHRNA9, CHRND, CHST1, CHST15, CIAO2B, CIDEB, CILP, CILP2, CIMAP3, CIRBP, CISD3, CKAP4, CLCA1, CLCC1, CLCN2, CLDN1, CLDN15, CLDN9, CLEC3B, CLOCK, CLRN1, CLSPN, CLSTN2, CLTA, CMAS, CMIP, CNGA1, CNIH2, CNMD, CNN1, CNPY4, CNTN2, CNTN3, CNTN4, CNTN5, COA7, COCH, COIL, COL17A1, COL1A1, COL2A1, COL4A2, COL5A2, COL6A3, COL6A6, COL9A1, COLEC11, COPE, CORIN, COX20, COXFA4, COXFA4L2, CPA2, CPLANE2, CPN2, CPNE9, CPQ, CPT1B, CPZ, CRABP1, CRABP2, CRAMP1, CRB1, CRB2, CRIP2, CRTAC1, CRTAP, CRY2, CRYBB1, CRYBG2, CRYBG3, CRYGS, CSGALNACT1, CSMD2, CSMD3, CSNK1E, CSRNP1, CSRNP3, CSRP1, CST6, CTNNA1, CTNNBL1, CTPS2, CTXN1, CUL4B, CUTA, CUX2, CXCL16, CXXC4, CXXC5, CYLD, CYP1B1, CYRIB, CYSLTR1, CYTH1, CYTL1, DAAM2, DACT1, DAGLA, DAPK2, DARS2, DAXX, DBF4, DBNDD2, DCAF12L1, DCAF6, DCHS2, DCTN1, DCX, DDIAS, DDO, DDOST, DDX27, DDX54, DDX6, DECR2, DEGS1, DEPDC1B, DERL3, DET1, DHCR24, DICER1, DIPK1A, DISP1, DIXDC1, DKK2, DLG2, DLG4, DLGAP2, DLGAP4, DLK1, DLL4, DLX3, DMAP1, DMGDH, DMRTA1, DNMT3B, DNPH1, DOK1, DOK4, DPEP1, DPP10, DPT, DPYSL4, DR1, DRAM1, DRC1, DSC1, DSC3, DSCAML1, DSG4, DSP, DTNBP1, DTX3L, DUOX2, DUS3L, DUSP2, DUSP6, DUSP8, DYNC1LI2, DYNC2I1, DYRK4, E2F7, EBP, ECHS1, EDARADD, EDC3, EDN3, EFNA2, EGF, EGFL6, EGLN3, EHD1, EHD3, EIF1AD, EIF2AK4, EIF2S1, EIF4E, EIF5, ELAVL1, ELF3, ELOVL4, ELP6, EMC4, EMC7, EMCN, EML5, ENDOD1, ENPP2, ENTHD1, ENTPD3, ENTREP2, EOGT, EPB41L3, EPB41L4B, EPHA2, EPHA4, EPHA5, EPHA7, EPHB3, EPOR, EPYC, ERP27, ESAM, ETFDH, EVA1A, EVX2, EXOC3L1, EXOC5, EXT2, EYA1, EYA2, EZH2, EZR, F12, F2RL2, FAAP24, FABP9, FAM107A, FAM114A1, FAM120B, FAM13C, FAM151A, FAM168B, FAM186B, FAM20A, FAM76A, FAM89B, FANCD2OS, FANCE, FAR1, FAR2, FBLIM1, FBP2, FBXL6, FBXO2, FBXO28, FBXO31, FBXO6, FBXO7, FBXW5, FBXW7, FCGRT, FDX1, FERMT2, FEZ2, FGD1, FGD4, FGF11, FGF12, FGF7, FGF9, FLNB, FMO1, FMO2, FNDC4, FOXA2, FOXK1, FOXS1, FRMPD3, FRS3, FRZB, FSBP, FSTL4, FUCA2, FUZ, FXYD4, FXYD6, FZD5, GABRA2, GABRG3, GAL, GALK2, GALNT12, GALNT17, GALNTL6, GARNL3, GAS2, GATAD2B, GBF1, GBX2, GCGR, GCH1, GCHFR, GCLM, GDF10, GDF6, GEM, GFAP, GFI1, GFRA2, GGH, GGT1, GINS3, GJA1, GJA8, GJB3, GKAP1, GLCE, GLIS1, GLP1R, GLYR1, GNA11, GNE, GNG2, GNG4, GOLGA1, GOLGA2, GORASP1, GPAT2, GPBAR1, GPBP1, GPC5, GPC6, GPHA2, GPLD1, GPM6A, GPN1, GPR17, GPR37L1, GPR83, GRAMD1B, GRAMD1C, GREM1, GRIN2C, GRIN2D, GRK5, GRM3, GRM8, GRPR, GRXCR2, GSAP, GSG1L, GSR, GSTO1, GTF2F1, GTF2IRD1, GTPBP4, H4C12, H4C8, HAND2, HARS1, HAUS3, HAUS7, HBEGF, HCFC2, HCK, HDAC8, HDAC9, HDC, HEATR4, HEG1, HEPHL1, HESX1, HEY1, HEYL, HGSNAT, HIPK4, HJV, HLX, HMCN2, HMG20B, HMMR, HMOX1, HMOX2, HNRNPAB, HOXA13, HOXA2, HOXB13, HOXB9, HP, HPS1, HPX, HRC, HS3ST4, HS6ST1, HS6ST3, HSD11B2, HSD17B1, HSDL2, HSF1, HSPA1A, HSPB7, HSPB8, HSPH1, HTR1F, HTR6, HTRA2, IBSP, ICE2, ID2, IFIT3, IFNGR2, IFT25, IFT27, IFT54, IFT81, IGF2, IGF2BP1, IGLON5, IGSF1, IHH, IKBKE, IKZF2, IL10, IL17B, IL1R2, IL1RAP, IL6ST, ILK, IMMP1L, IMMT, ING5, INO80, INPP5A, INSYN2A, INVS, IPO7, IQCK, IQGAP2, IQGAP3, IRAG2, IRX1, IRX2, ISL1, ITGA2B, ITGAD, ITGAX, ITGB5, ITGB8, ITIH2, ITPR3, ITPRID2, JADE2, JAKMIP1, JCAD, JPH2, JUP, KANK1, KARS1, KAT5, KAT6B, KBTBD3, KCNA1, KCNA10, KCNA7, KCNC2, KCNE2, KCNG4, KCNIP3, KCNJ12, KCNJ8, KCNMB2, KCNMB4, KCNQ2, KCNQ5, KCP, KCTD11, KCTD14, KCTD16, KCTD21, KCTD4, KDM5A, KDM7A, KDM8, KIAA1217, KIF17, KIF1B, KIF20A, KIF21B, KIF26A, KIF2C, KIFAP3, KIZ, KLF6, KLHL15, KLHL20, KLHL32, KLK14, KLK9, KNTC1, KPNA3, KRT16, KRT19, KRT25, KRT5, KRT74, KRT77, KRT80, KY, KYAT3, LAMA5, LAMB2, LARGE1, LARGE2, LARP1, LCN2, LDAH, LDB3, LDLRAD3, LEF1, LENG8, LEO1, LEPR, LETMD1, LGALS1, LGALS12, LGI4, LGR4, LHCGR, LHX2, LIF, LIMCH1, LIMK1, LINGO2, LIPG, LIPI, LIX1, LMAN1, LMAN2, LMAN2L, LMCD1, LMNA, LMNTD1, LMX1A, LPAR3, LPP, LRATD2, LRFN3, LRFN5, LRIG1, LRP1B, LRPAP1, LRRC10B, LRRC14, LRRC15, LRRC3, LRRC61, LRRC73, LRRD1, LRRK2, LRRTM4, LRTM2, LSM11, LSR, LTBR, LURAP1L, LUZP2, LY6E, LYRM2, MAB21L1, MAB21L2, MACROD1, MAFB, MAL2, MAML1, MAML2, MANBA, MAP3K2, MAP3K7CL, MAP4K1, MAP4K4, MAPK10, MAPK8IP3, MAPKAPK2, MARCKS, MARCKSL1, MARF1, MASP2, MAST4, MATK, MATN1, MB, MBD1, MBNL1, MCM2, MCM3AP, MCM4, MCOLN3, MCU, MDFI, MDGA2, MED1, MED13, MED18, MED4, MEIG1, MELK, MEOX2, MESP1, METTL14, METTL25, MEX3B, MFGE8, MFN2, MFSD6, MIA2, MIB1, MICAL2, MICOS10, MIER3, MINDY3, MIPEP, MIS18BP1, MKI67, MKNK2, MLF1, MLLT10, MLXIPL, MLYCD, MMP8, MND1, MNT, MOB1B, MOB4, MOGAT1, MOK, MORF4L2, MPHOSPH10, MPHOSPH6, MPI, MPZ, MRAS, MRPL13, MRPL20, MRPL24, MRPL57, MRPS24, MRPS6, MRTFB, MS4A2, MSANTD1, MSTN, MTG2, MTIF2, MUC5B, MUSK, MYB, MYBPC1, MYBPC2, MYCBP, MYCL, MYH10, MYH14, MYL1, MYL9, MYLIP, MYO1E, MYO3B, MYO7B, MYT1, MZT1, NAA40, NAALADL2, NARS2, NAT2, NAV1, NAXD, NBAS, NCAPG, NCAPG2, NCCRP1, NCK1, NCOA2, NCOR2, NDST1, NDST3, NDUFB2, NDUFB6, NEB, NECAB1, NECAP2, NECTIN1, NEDD9, NEFL, NEK6, NELL1, NES, NETO1, NETO2, NEU3, NEXN, NFATC4, NFIL3, NFKBIA, NFS1, NFXL1, NFYA, NGF, NHSL1, NIBAN3, NID1, NIPAL1, NKAIN4, NLGN2, NLGN3, NLK, NMNAT3, NNAT, NOS3, NOTCH3, NPAS2, NPDC1, NPHS1, NPM2, NPR3, NPRL3, NPTX1, NPTX2, NR3C2, NR4A3, NRBF2, NRCAM, NRG1, NRG2, NRG3, NRGN, NRN1L, NRXN2, NRXN3, NSD2, NSFL1C, NSRP1, NT5DC1, NT5DC3, NTF3, NTN3, NTNG1, NTNG2, NTS, NUCB1, NUCKS1, NUDT11, NUF2, NUP133, NUP210L, NUP37, NUP50, NUP62CL, NXF3, OBSL1, OGFOD1, OGFOD3, OGFRL1, OGT, OLFM2, OLFM3, OLFM4, OLFML3, OMD, OMG, OPRD1, OPTN, ORC1, ORC3, ORMDL3, OSBP, OSBP2, OSBPL3, OSGIN1, OTOF, OTOS, OTUD4, OTULIN, OVGP1, OXTR, P2RY6, P3H2, P3H3, P4HTM, PABPC1, PACS1, PAFAH1B3, PAK5, PALS1, PAPOLB, PAPOLG, PAPPA2, PARD3, PATL1, PAX1, PBX2, PCARE, PCBD1, PCDH1, PCDH10, PCDH15, PCDH17, PCDH19, PCDHB8, PCDHGA1, PCDHGC3, PCDHGC4, PCGF2, PCMTD1, PCOLCE2, PCP2, PCP4L1, PCSK2, PCSK9, PCYT1B, PDCD11, PDCD6IP, PDE1B, PDE1C, PDK2, PDLIM5, PDLIM7, PDP1, PDPN, PEBP4, PEG3, PER1, PEX16, PEX3, PFDN6, PGLS, PHACTR2, PHB1, PHC2, PHF1, PHF24, PHGDH, PHLDB2, PHLPP1, PHLPP2, PIDD1, PIGN, PIK3C3, PITX1, PKHD1, PKHD1L1, PKIA, PKM, PKP1, PLA2G7, PLAAT1, PLAG1, PLBD2, PLCH1, PLCXD2, PLEKHD1, PLEKHG4, PLEKHJ1, PLIN4, PLOD3, PLRG1, PLS1, PLSCR3, PLXNA2, PM20D1, PMEPA1, PMF1, PMS2, PNN, POLD1, POLE4, POLR3B, POLR3D, POMK, POR, POSTN, PPARG, PPFIBP1, PPFIBP2, PPIL4, PPM1E, PPP1CB, PPP1R15A, PPP1R36, PPP1R3F, PPP1R42, PPP2R1B, PPP2R2B, PPP4R1, PPP5C, PRAG1, PRAM1, PRC1, PRCD, PRDM5, PRDM6, PRG4, PRICKLE1, PRKACB, PRKAR2A, PRKRA, PRMT3, PROC, PRPH, PRPSAP1, PRR12, PRR19, PRR5L, PRRG1, PRRX1, PSMD11, PSMD4, PSORS1C2, PTBP2, PTCHD1, PTGER3, PTGFR, PTPN14, PTPN23, PTPN3, PTPN9, PTPRA, PTPRQ, PTPRT, PTX4, PXN, QDPR, QTRT2, R3HDML, RAB11FIP5, RAB15, RAB19, RAB1A, RAB34, RAB39B, RAB3B, RABEPK, RABGAP1L, RABGEF1, RABGGTB, RADIL, RAI1, RALGAPA1, RALGAPA2, RALGAPB, RALGDS, RALGPS2, RANBP10, RAPGEF6, RARS2, RASGEF1A, RASIP1, RASSF4, RASSF9, RBBP5, RBBP8, RBL1, RBM18, RBM20, RBM44, RBMS3, RBP2, RCN2, REEP4, RELN, RETREG1, RETREG3, RFTN2, RFX4, RGS17, RGS2, RGS20, RHBDF1, RHEB, RHOC, RHOD, RHOJ, RHPN2, RIF1, RIMBP2, RIMS2, RND3, RNF103, RNF121, RNF123, RNF125, RNF128, RNF152, RNF17, RNF24, RNF32, RNF39, ROGDI, ROPN1L, RPF2, RPL39L, RPN1, RPS2, RPS6KA6, RRAGA, RRP8, RSAD2, RSBN1, RSBN1L, RTF1, RTL1, RTL4, RTN1, RTP4, RTRAF, RUNDC3A, RUNX2, RUSC2, RXRG, RXYLT1, RYK, S100A14, SACK1H, SAE1, SAG, SAMD7, SAMTOR, SAP25, SAP30, SAP30L, SARM1, SARS2, SART1, SASH1, SASS6, SAT1, SBNO1, SCAMP5, SCFD1, SCG2, SCGB1C1, SCML4, SCN2B, SCN8A, SCNM1, SCRG1, SCX, SDF4, SDHAF2, SDHB, SDR16C5, SEL1L3, SEMA3C, SEMA3D, SEMA4C, SEMA4F, SEMA6D, SENP6, SERPINA5, SERPINB10, SERPINB2, SERPINB8, SET, SEZ6L2, SFN, SFRP2, SFRP4, SFXN4, SGCG, SGSM2, SH2D5, SH3BP2, SH3BP5L, SH3GL2, SH3KBP1, SH3PXD2A, SHARPIN, SHD, SHF, SHISA4, SHISA7, SHOX2, SIKE1, SIPA1L2, SIRT7, SIVA1, SIX2, SKA1, SKA3, SKIC2, SKIL, SLAIN1, SLC12A1, SLC12A2, SLC13A3, SLC15A2, SLC16A8, SLC19A2, SLC20A1, SLC22A12, SLC22A15, SLC22A23, SLC22A3, SLC25A16, SLC29A4, SLC30A3, SLC31A2, SLC35B4, SLC39A2, SLC39A5, SLC39A7, SLC46A1, SLC4A1, SLC4A10, SLC4A7, SLC4A9, SLC5A12, SLC5A3, SLC5A7, SLC66A3, SLC6A8, SLC7A10, SLC8A2, SLC9A4, SLCO1C1, SLCO2A1, SLITRK1, SLITRK3, SLPI, SMAD2, SMAD6, SMC2, SMC4, SMG5, SMIM1, SMIM20, SMNDC1, SMTNL2, SNAP25, SNAPC4, SNX16, SNX25, SOBP, SORT1, SOX30, SOX7, SP2, SPA17, SPARCL1, SPATA18, SPATA25, SPC24, SPCS3, SPECC1, SPHK1, SPHKAP, SPINK2, SPINK5, SPOCK3, SPON1, SPON2, SPRN, SPRR1B, SPTA1, SPTAN1, SRI, SRPX, SRSF6, SSH2, SSR2, SSR3, SSTR1, SSTR2, ST13, ST18, ST6GALNAC3, STAT4, STEAP1, STEAP2, STIM2, STK31, STOX1, STRA6, STT3A, STX1B, STX2, STX8, STXBP5L, SUCLA2, SULF1, SULF2, SUMF2, SUSD1, SYCP1, SYNC, SYNGR4, SYT14, SYT2, SYTL5, TAB1, TAB3, TACC1, TACO1, TACR3, TAF11, TAF1D, TALDO1, TARBP1, TBC1D12, TBX18, TBX22, TBX3, TBX4, TBX5, TC2N, TCAF2, TCAIM, TCEAL9, TCF7L1, TCHHL1, TCTA, TEC, TEN1, TENM1, TENM4, TENT5A, TERF2IP, TEX14, TG, TGFBI, TGM4, THBD, THBS1, THBS4, THRA, THRSP, TIAM1, TICRR, TIE1, TIMCC, TIMMDC1, TK1, TKTL1, TLCD1, TLE4, TLK1, TLN1, TMC5, TMC8, TMEM119, TMEM131, TMEM131L, TMEM132D, TMEM151A, TMEM169, TMEM198, TMEM214, TMEM216, TMEM219, TMEM230, TMEM260, TMEM35A, TMEM38A, TMEM41B, TMEM44, TMEM63C, TMEM74, TMEM86B, TMEM9, TMEM95, TMF1, TMOD2, TMSB4X, TMTC2, TMX1, TNFRSF4, TNIK, TNMD, TNNT3, TNRC6B, TOMM7, TOX, TOX3, TPGS2, TPSG1, TPX2, TRAF3, TRAF3IP3, TRAF4, TRAIP, TRANK1, TRAPPC4, TRIB3, TRIM10, TRIM26, TRIM41, TRIM55, TRIM68, TRIM8, TRIP6, TRIR, TRMT1, TRMT11, TRMT61A, TRMU, TRPC5, TRPM4, TRPV1, TSC22D1, TSEN2, TSHZ3, TSLIG1, TSPAN11, TSPAN2, TSPAN6, TSPAN7, TTC27, TTC7B, TTC8, TTLL10, TTLL4, TTLL9, TTYH1, TUBB3, TUBB6, TUBG2, TUBGCP3, TUNAR, TWIST2, TXNIP, TXNRD1, TXNRD3, UAP1L1, UBE2S, UBR7, UBTD1, UBTD2, UCHL5, UCMA, UFD1, UFL1, UGCG, UGDH, UNC13C, UNC79, UPB1, UPRT, UROD, USF1, USP19, USP2, USP24, USP27X, USP30, USP37, USP46, UST, UTS2B, VANGL1, VARS1, VARS2, VAT1, VCL, VDAC1, VDR, VGF, VMA12, VOPP1, VPS13B, VPS26C, VPS37C, VPS51, VSIG8, VSNL1, VSTM2L, VSX1, VTA1, VWA7, VWC2, WAPL, WASF1, WASF2, WASHC4, WDR19, WDR37, WDR77, WDR82, WFIKKN2, WHAMM, WIF1, WIPI1, WNT10B, WNT16, WRNIP1, WSCD1, XKRX, XPA, XRCC6, XYLT2, YIPF5, YIPF6, YLPM1, YRDC, YTHDC1, ZBTB3, ZBTB33, ZBTB8A, ZC2HC1A, ZCCHC10, ZCCHC12, ZDHHC1, ZDHHC14, ZDHHC18, ZDHHC23, ZDHHC3, ZFC3H1, ZFHX4, ZFP42, ZFYVE27, ZGRF1, ZIC3, ZNF414, ZNF423, ZNHIT1, ZNRF1, ZPBP, ZYX
